Source: Rummagene, which extracts columns of genes from supplementary tables. Genes are given as human symbols even where the study used another organism, and not in the table's order.

Genes (1026): AANAT, ABHD18, ABI3, ACOD1, ACOT9, ACP2, ACP5, ACSL5, ACVRL1, ADA, ADA2, ADAM17, ADAM28, ADAMDEC1, ADAP2, ADCY3, ADCY4, ADGRB1, ADGRE1, ADORA2A, ADORA2B, ADPRH, ADTRP, AGER, AIM2, ANGPTL6, ANKHD1, ANKRD22, ANO9, ANOS1, ANXA2R, ANXA5, AOAH, AP1S2, APH1B, APOBEC3G, APOL1, APOL2, APOL3, APOL4, APOL6, ARHGAP31, ARHGAP33, ARHGEF39, ARHGEF6, ARL11, ARL13B, ARL6IP6, ARMH1, ARMH3, ARSB, ASB2, ASF1B, ASPHD2, ATAD2B, ATF5, ATP10A, ATP1B3, ATP2C1, ATP6V1C1, ATP8A1, ATP8B4, AUP1, AURKB, AZI2, B2M, BAALC, BANK1, BATF2, BATF3, BCL11A, BCL2L14, BLK, BLM, BMX, BNIP5, BORCS5, BRCA2, BST2, BTK, BTN2A2, BTN3A1, BTN3A3, BTNL8, C19orf38, C1QA, C1QB, C1QC, C1orf162, C3, C3AR1, C4orf46, C5orf15, CA4, CACNA1E, CALHM6, CAPG, CARD16, CARD6, CASP1, CASP5, CASTOR1, CCDC107, CCDC32, CCDC47, CCDC88A, CCDC9, CCL2, CCL20, CCL28, CCL5, CCL7, CCL8, CCNE2, CCR2, CCR5, CCR7, CCRL2, CD101, CD163, CD163L1, CD180, CD19, CD22, CD274, CD300C, CD300E, CD300LF, CD36, CD37, CD38, CD4, CD40, CD44, CD47, CD48, CD58, CD63, CD72, CD74, CD79A, CD79B, CD80, CD83, CD84, CD86, CDC45, CDC6, CDH23, CDT1, CEMIP, CENPO, CENPT, CEP83, CEPT1, CERS5, CETP, CFAP58, CGAS, CH25H, CHAF1A, CHI3L1, CHI3L2, CHML, CHRNB2, CHST7, CHTF18, CIITA, CIMAP1B, CLCN6, CLEC10A, CLEC12A, CLEC12B, CLEC1B, CLEC4D, CLEC4E, CLEC5A, CLEC6A, CLECL1, CLN3, CLSPN, CMKLR1, CMPK2, CMTR1, CNTRL, COL13A1, COL17A1, COL9A2, COLGALT1, COLQ, COMMD5, CPAP, CPNE2, CPNE5, CPNE8, CREG1, CRISPLD2, CRLF2, CRTAM, CSGALNACT2, CTLA4, CTSC, CTSL, CTSZ, CXCL10, CXCL11, CXCL13, CXCL3, CXCL9, CXCR6, CYB561A3, CYB5R2, CYBA, CYBB, CYP27A1, CYP2S1, CYSLTR1, DAGLA, DARS1, DBF4, DCSTAMP, DDHD1, DDX11, DDX60, DDX60L, DEGS1, DENND2D, DEPDC5, DGUOK, DHX58, DIAPH2, DIAPH3, DISC1, DLEU7, DLL1, DLX2, DMXL2, DNAAF1, DNAH1, DNAJC1, DNASE1L3, DNASE2, DNMT1, DOCK10, DOCK4, DOK1, DOK2, DPY19L1, DRAM1, DSE, DTX3L, DYRK3, EAF1, EBI3, EDEM2, EDN1, EEF2K, EEIG2, EGR2, EGR4, EIF2AK2, ELMO1, EMILIN2, EML2, EMP3, ENO3, ENPP2, ENTPD1, EPB41L2, EPC1, EPM2AIP1, EPS8L3, EPSTI1, ERAP2, ERO1B, ERP44, ESCO2, ETV7, EXO1, EXOSC9, EXT1, FABP5, FAM111A, FAM111B, FAM133B, FAM151B, FAM20A, FAM50A, FANCI, FAP, FAR2, FBXO39, FBXO6, FCER1G, FCGR1A, FCGR3A, FCRL3, FCRL4, FCRL5, FCRLA, FFAR1, FFAR2, FGD2, FHAD1, FHDC1, FHIP1B, FLVCR2, FMNL2, FMNL3, FNIP2, FOLR2, FOLR3, FPR3, FSD1L, FUT4, FUT8, FZD2, GAL3ST2, GALNT6, GALNT7, GAPT, GAS2L3, GAS6, GASK1B, GATA6, GBGT1, GBP1, GBP2, GBP3, GBP4, GBP5, GCH1, GCNT1, GDPD5, GFI1, GHRL, GIMAP1, GIMAP2, GIMAP4, GIMAP5, GIMAP8, GNB4, GNLY, GNPTAB, GNS, GPA33, GPATCH2L, GPNMB, GPR137B, GPR141, GPR15, GPR18, GPR183, GPR31, GPR34, GPR35, GPR42, GPR68, GPR82, GPR84, GPRIN1, GRIPAP1, GRK3, GSAP, GSDMB, GSDMD, GSDME, GSTO1, GTF2E2, GZMB, GZMK, H1-3, H1-4, H1-5, H2AC11, H2AC13, H2BC13, H2BC15, H3C12, H3C13, HAPLN3, HASPIN, HAUS8, HAVCR2, HCST, HDAC10, HELB, HERC5, HESX1, HEXA, HEXB, HEXD, HHEX, HIVEP3, HLA-A, HLA-B, HLA-C, HLA-DMA, HLA-DMB, HLA-DOA, HLA-DPA1, HLA-DPB1, HLA-DQA1, HLA-DQB1, HLA-DRA, HLA-DRB1, HLA-F, HMCN2, HMGN4, HNRNPA2B1, HP, HPS3, HS3ST3B1, HSD11B1, HSD17B2, HSH2D, HSPE1, HTRA4, HUS1, HVCN1, IAH1, ID2, IDO1, IDO2, IFI16, IFI30, IFI35, IFI44, IFI44L, IFI6, IFIH1, IFIT1, IFIT2, IFIT3, IFIT5, IFITM1, IFITM10, IFITM3, IFNG, IFNK, IKBKE, IKZF3, IL10, IL10RA, IL12B, IL12RB1, IL12RB2, IL15, IL15RA, IL17C, IL21R, IL27, IL2RA, IL2RB, IL3RA, IL4I1, IL6, IL7, IMPA1, ING3, INHBA, INPP5B, INSYN2B, INTS9, IPO11, IQGAP3, IRAK3, IRF1, IRF2, IRF4, IRF5, IRF8, IRF9, ISG20, ITGA7, ITPR2, JAG1, JAK2, JAKMIP2, JRKL, JUN, KBTBD8, KCNA3, KCNE1, KCNH4, KCNJ2, KCNMB1, KCNN4, KDM1B, KDM4C, KLHDC7B, KLHL6, KMO, KNTC1, KPTN, LACC1, LAG3, LAIR1, LAMP3, LAP3, LDLRAD3, LDLRAD4, LGALS3BP, LHFPL2, LIG1, LILRB1, LILRB4, LIMS1, LINS1, LIPA, LIPM, LMNB1, LOXHD1, LOXL3, LPAR1, LPXN, LRCH1, LRCH3, LRP1, LRRC17, LRRC18, LRRC8C, LTA, LY6G5C, LY75, LY86, LY9, LY96, LYSET, LYSMD2, LYZ, M6PR, MAFB, MAMLD1, MAN2B2, MANBA, MAP2K6, MAP3K20, MARCO, MARVELD1, MAST2, MATR3, MCEMP1, MCM2, MCOLN2, MCTP1, MCUB, ME3, MED27, MEI1, METTL6, MFSD1, MFSD2A, MICAL1, MICAL3, MICB, MIIP, MILR1, MITD1, MLH1, MLKL, MMP12, MMP19, MMP8, MOB3B, MOB3C, MOV10, MPZ, MR1, MRGBP, MS4A1, MS4A14, MS4A4A, MS4A6A, MS4A7, MSANTD3, MSC, MST1R, MSX1, MTHFD1L, MTHFD2, MUC13, MUC2, MUC3A, MX1, MYBL2, MYBPC3, MYO15B, MYO1A, MYO1G, N4BP2L1, NAB1, NAGK, NAGPA, NAIP, NANOS3, NBN, NBPF14, NCKAP1L, NCR3, NCR3LG1, NEMP1, NETO2, NEU3, NEU4, NFATC1, NFKB1, NICOL1, NINJ1, NKAP, NKG7, NLN, NLRC5, NME8, NMI, NOCT, NOD1, NOP58, NOS2, NPC2, NPIPB4, NR1H3, NRM, NRP2, NRROS, NSMAF, NSMCE2, NSRP1, NTNG2, NTSR1, NUB1, NUP62, OAS2, OAS3, OASL, OLFML2B, OLIG2, OLR1, ORM1, OSCAR, OSTM1, OTOF, OTULINL, P2RX4, P2RX7, P2RY10, P2RY14, P2RY6, PABPC1L, PALD1, PAN2, PARP10, PARP12, PARP14, PARP15, PARP6, PARP9, PARVB, PATL2, PAX3, PAX5, PBDC1, PCED1B, PDCD1, PDCD1LG2, PDE2A, PDE3B, PDE4A, PDE4DIP, PDIA3, PFN1, PGAP1, PHC1, PHF11, PHF19, PHGR1, PI4K2B, PIGF, PIGR, PIK3AP1, PILRA, PIM2, PIWIL4, PKMYT1, PLA2G2D, PLA2G4C, PLA2G7, PLBD2, PLEKHM3, PLEKHO1, PLEKHS1, PLGRKT, PLOD3, PLSCR2, PLTP, PLXNA3, PLXND1, PML, PMP22, PNPLA1, PNPT1, POGLUT1, POLD1, POLE, POLK, POU2F2, PPP2R3C, PRDX4, PRELID2, PREP, PRKAG3, PROCR, PRPF3, PRPF40B, PRR5L, PRXL2C, PSAP, PSMA1, PSMA6, PSMB10, PSMB8, PSMB9, PSME1, PSME2, PSTPIP2, PTGDR, PTGER2, PTGER4, PTGIR, PTP4A3, PTPN1, PTPN2, PTX3, PYCARD, RAB20, RAB39A, RAB42, RAC2, RAD51B, RAP2C, RASGRP3, RBCK1, RBM15, RBM17, RCSD1, REC8, RECQL, RECQL4, RFTN1, RFX5, RGL1, RGS1, RHBDF2, RHEBL1, RIGI, RIMKLB, RINL, RIPK2, RIPK3, RMI2, RNASE6, RNF138, RNF144B, RNF175, RNF213, RNF31, RPA4, RPL22L1, RPS6KC1, RRM2, RRP1, RSAD2, RTN1, RTP4, RUFY4, RUNX3, RXFP4, SAA1, SAA2, SAMD9L, SAMHD1, SCIMP, SCML1, SCN1B, SCO2, SCPEP1, SDS, SDSL, SEMA4A, SENP1, SERPINB8, SERPINB9, SERPINF1, SERPING1, SETDB2, SFMBT2, SFT2D1, SGTB, SH2D1A, SH2D2A, SHFL, SHTN1, SIGLEC1, SIGLEC5, SIGLEC7, SIGLEC9, SIRPG, SLAMF1, SLAMF7, SLAMF8, SLC12A7, SLC16A6, SLC1A3, SLC1A4, SLC22A1, SLC22A15, SLC22A16, SLC24A1, SLC25A19, SLC25A32, SLC26A2, SLC26A8, SLC27A3, SLC2A13, SLC2A6, SLC30A4, SLC35E3, SLC36A4, SLC39A8, SLC41A2, SLC43A3, SLC4A5, SLC51A, SLC66A3, SLC68A1, SLCO5A1, SLFN11, SLFN12, SMC1A, SMC6, SMCO4, SMG1, SMG9, SMTNL1, SNX10, SNX20, SOAT1, SOCS1, SOD2, SP100, SP110, SP140, SP140L, SPACA6, SPATC1, SPIB, SPNS1, SPPL2A, SQOR, SRBD1, SSB, ST3GAL5, ST3GAL6, ST8SIA4, STAMBPL1, STAP1, STARD3NL, STARD4, STARD8, STAT1, STAT2, STAT4, STAT5A, STK11IP, STOML1, STT3A, STX11, STX1B, SUCNR1, SYNE3, TAFA2, TAGAP, TANK, TAP1, TAP2, TAPBPL, TASL, TBC1D2B, TBC1D30, TBK1, TCERG1, TCF4, TCF7L2, TCN2, TCOF1, TCP11L1, TDRD6, TDRD7, TDRD9, TENT4A, TEP1, TFEC, TFRC, TGFBI, TICAM2, TICRR, TIFA, TIFAB, TIMM10, TJAP1, TLDC2, TLR10, TLR5, TLR7, TLR8, TM4SF20, TM6SF1, TMBIM4, TMEM119, TMEM123, TMEM131L, TMEM138, TMEM140, TMEM150B, TMEM156, TMEM163, TMEM185B, TMEM234, TMEM236, TMEM255B, TMEM268, TMEM273, TMEM38B, TMEM39A, TMEM50B, TMEM94, TMOD2, TMSB4X, TNF, TNFAIP6, TNFAIP8, TNFRSF10A, TNFRSF13B, TNFRSF13C, TNFRSF4, TNFRSF8, TNFRSF9, TNFSF13B, TNFSF4, TNFSF8, TNIP3, TOMM40L, TONSL, TOR3A, TPK1, TPP1, TRAF1, TRAF3, TRAF5, TRAFD1, TRANK1, TRAPPC9, TRIM21, TRIM22, TRIM3, TRIM31, TRIM36, TRIM5, TRIM69, TRPM2, TRPM7, TRPV2, TSNARE1, TTC32, TTF2, TTL, TTLL4, TTN, TTYH2, TXLNB, TYMP, UAP1L1, UBA7, UBD, UBE2L6, UBE2Z, USP18, USP42, UTP6, UVRAG, VGF, VIM, VMO1, VPS13C, VPS16, VRK2, VSTM1, WARS1, WASHC2C, WDFY1, WDR86, WDR90, WHRN, WTAP, XAF1, XCL1, YAF2, ZBP1, ZBTB25, ZC3H12C, ZC3H12D, ZC3HAV1, ZCCHC2, ZCWPW1, ZDHHC19, ZEB2, ZFYVE26, ZMYND15, ZNF230, ZNF280C, ZNF281, ZNF34, ZNF350, ZNF438, ZNG1B, ZP3
Column: jciinsight-11-201060-s339.xlsx-ST-02-Unnamed_1

Genes (1259): A2ML1, A4GALT, AAMP, ABAT, ABCD3, ABHD12, ABHD8, ABLIM1, ABLIM3, ACADL, ACADM, ACADSB, ACAT1, ACBD4, ACE2, ACMSD, ACOT4, ACOX1, ACSM2A, ACSM2B, ACSM3, ACSM5, ACTR1A, ACVR2B, ACY3, ADAMTS15, ADD3, ADGRF1, ADGRG1, ADGRG6, ADGRL2, ADH6, ADI1, ADIPOR1, ADIPOR2, ADIRF, ADK, ADM2, ADNP, ADRA2C, AFAP1L2, AFDN, AFG3L2, AFM, AGFG2, AGMAT, AGT, AGXT, AGXT2, AHCY, AHCYL1, AHDC1, AIF1L, AJUBA, AK3, AKAP6, AKR1C2, AKR7A3, AKT2, ALAD, ALB, ALDH1A3, ALDH1L1, ALDH3A1, ALDH3A2, ALDH4A1, ALDH5A1, ALDH6A1, ALDH7A1, ALDH8A1, ALDOB, ALKBH7, ALPK3, AMFR, AMIGO1, AMMECR1, AMOTL1, AMOTL2, AMT, ANGPTL3, ANKIB1, ANKRD46, ANO8, ANXA11, ANXA9, AOX1, AP1M2, AP3D1, APOH, APOOL, AQP1, AQP2, AQP3, ARFGAP2, ARG2, ARHGAP1, ARHGAP32, ARHGAP5, ARHGEF10L, ARHGEF12, ARHGEF17, ARHGEF26, ARHGEF37, ARMH4, ASAP2, ASAP3, ASB15, ASCC2, ASPDH, ATAD3C, ATG13, ATG14, ATG9B, ATMIN, ATOSA, ATP5F1D, ATP6V0A4, ATXN1L, ATXN2, AUH, AZGP1, B3GALT5, B3GNT3, B4GALT2, BACE2, BAD, BAG1, BAIAP2, BBLN, BBOF1, BBOX1, BCAM, BCCIP, BCL2L1, BCL2L2, BCL7A, BCR, BEX3, BEX4, BHMT, BHMT2, BICD2, BICDL1, BICDL2, BLCAP, BMAL2, BMPR2, BOK, BPHL, BROX, BSDC1, BSND, BSPRY, BTBD2, BTBD6, BTBD7, BTRC, C11orf68, C1orf116, C22orf23, C2CD2, C2CD4C, C6orf132, CACNB1, CALCOCO1, CALD1, CALML3, CAMK2N1, CAMSAP1, CAMSAP2, CAMSAP3, CAPN1, CAPN12, CAPN5, CAPNS1, CAPS, CARHSP1, CARM1, CASKIN1, CBR4, CBX1, CBX4, CBY1, CCDC120, CCDC124, CCDC169, CCDC198, CCDC51, CCDC6, CCDC69, CCDC74A, CCDC85C, CCDC9B, CCL17, CCNC, CCNG1, CCNG2, CCNI, CD24, CD59, CDC14B, CDC34, CDC42BPB, CDH16, CDK16, CDK2AP1, CDK8, CDKL5, CDKN1C, CDKN2B, CDS1, CEACAM6, CELSR2, CFAP68, CFAP90, CFL2, CGNL1, CGREF1, CHP1, CIAPIN1, CILK1, CIMIP2B, CIPC, CIRBP, CITED2, CLCN3, CLCNKB, CLDN10, CLDN16, CLDN22, CLEC4F, CLIC3, CLINT1, CLIP1, CLIP4, CLPX, CMBL, CMPK1, CMTM4, CNIH3, CNN3, CNNM3, CNOT6, CNPPD1, COA3, COBLL1, COG8, COQ5, COX8A, CPA4, CPN2, CPNE3, CPTP, CRAT, CRB3, CRCP, CRIP2, CRMP1, CROT, CRPPA, CRY2, CRYBG3, CRYL1, CRYM, CS, CSDC2, CSDE1, CSNK1E, CSNK2A1, CST6, CSTPP1, CTDSP2, CTF1, CTIF, CTNNA1, CTNNBIP1, CTRL, CTSV, CTTN, CTTNBP2, CTU2, CTXN3, CUBN, CXCL14, CXXC5, CYB561, CYP4F11, CYS1, CYTH2, DACT2, DAP, DBNDD1, DBP, DCAF12, DCTN5, DCXR, DDA1, DDAH1, DDC, DDI2, DDR1, DEAF1, DENND11, DENND2C, DEPTOR, DHDH, DHRS3, DHX32, DIO1, DLG1, DMAC2L, DMGDH, DMKN, DMPK, DMRTA1, DMTN, DNAJC16, DNAJC17, DNAL1, DOCK9, DPCD, DPEP1, DPM2, DPYS, DSP, DSTN, DUSP9, DVL1, DYNLL2, DYRK1B, DZIP1, ECHDC2, ECHDC3, ECI1, ECM1, EEF1A2, EEIG1, EFHD1, EFNA5, EGF, EHF, EHHADH, EHMT2, EI24, EIF3F, EIF4B, EIF4EBP2, EIPR1, ELOB, EME2, EMP2, EMX2, ENPEP, ENPP6, EPB41L1, EPB41L4A, EPHB3, EPHB4, EPHX1, EPHX2, EPN1, EPN3, EPS8L1, ERBB3, ERCC2, ERG28, ERMP1, ERRFI1, ESR1, ESRP1, ESRP2, ESRRA, ESRRG, ESYT2, ETFB, ETNK2, EVA1A, EVC, EVI5L, EVPL, EXOC7, EXPH5, EYA2, FAAP20, FABP3, FAM131C, FAM149A, FAM149B1, FAM151A, FAM167A, FAM171A2, FAM20B, FAM219B, FAM86B1, FARP1, FBP1, FBP2, FBXL16, FBXL4, FBXO17, FBXO21, FBXO22, FBXO27, FBXO28, FBXO3, FBXO32, FBXW10B, FBXW11, FBXW4, FEM1A, FGF1, FGF11, FKBP8, FMO1, FMO2, FN3K, FNBP1L, FOXC1, FOXO4, FOXQ1, FRK, FRMD6, FRS2, FTSJ1, FUZ, FYCO1, FZD7, G6PC1, GABRP, GALNT1, GALNT5, GAMT, GAN, GAPVD1, GAREM1, GAS1, GATA3, GATC, GATM, GCAT, GCHFR, GCN1, GDF7, GFOD2, GGACT, GGT6, GID4, GID8, GIPC1, GJD3, GLI3, GLIS2, GLTP, GLUD1, GLYAT, GLYATL1, GNA11, GNE, GNG12, GNRHR, GOLGA2, GOLGA6L9, GOLPH3, GOLPH3L, GOLT1A, GOSR2, GPATCH8, GPC1, GPD1, GPD1L, GPR137, GPR87, GPRC5A, GPSM1, GPSM2, GPT2, GPX3, GRAMD1C, GRB7, GRHL1, GRHPR, GSTA1, GSTA2, GTF2IRD1, GULP1, HADHB, HAGH, HAO2, HBB, HDAC11, HDAC7, HDLBP, HEBP2, HECTD1, HINT2, HLF, HMG20B, HMGCL, HMOX2, HNRNPUL1, HOGA1, HOMER2, HOMEZ, HOPX, HOXA10, HOXA11, HOXA4, HOXA5, HOXA9, HOXC10, HOXC6, HOXC9, HPD, HPGD, HS3ST6, HS6ST1, HSD11B2, HUWE1, HYAL1, ICMT, IDH2, IGF1R, IGFBP4, IGFL1, IKZF2, IMP3, IMPA2, IQCK, IQSEC2, IRF6, ISCA1, ISCA2, ISCU, ISOC2, ITGA2, ITGB1BP1, ITGB5, ITGB8, IVL, JMJD8, JMY, JRK, JUP, KANK2, KAZN, KCNJ16, KCNS3, KCTD1, KCTD11, KCTD3, KHK, KIAA1191, KIAA1549, KIF1C, KIF21A, KL, KLC3, KLF15, KLF5, KLF8, KLF9, KLHDC10, KLHDC2, KLHDC3, KLHDC8B, KLHL24, KLHL36, KLHL7, KLK10, KLK11, KLK5, KLK8, KMT5A, KPNA6, KRABD3, KRT10, KRT13, KRT15, KRT19, KRT4, KRT7, KRT80, LAMC1, LARP6, LCLAT1, LDAF1, LDHD, LDLRAP1, LDOC1, LEPROT, LHFPL3, LIFR, LIMCH1, LIPE, LMTK2, LNX2, LPCAT4, LRATD1, LRATD2, LRP11, LRP2, LRRC20, LRRC8A, LSM4, LTBP3, LYPLA1, LYPLA2, LYSMD1, LZTS2, LZTS3, MAB21L4, MACC1, MACO1, MACROD1, MAF1, MAFK, MAGI2, MAL, MAL2, MALL, MAOB, MAP2, MAP3K9, MAP4, MAP7, MAPK10, MAPKBP1, MAPT, MARK4, MAU2, MAVS, MBNL2, MBOAT2, MCC, MCCD1, MCFD2, MCU, MCUR1, MEAF6, MECOM, MED21, MEGF8, MEIS1, MEIS2, MEST, MEX3D, MFAP3L, MFSD6, MIB1, MICALL1, MID2, MIEF2, MIEN1, MIOX, MLXIP, MMP24, MORN2, MOSMO, MOSPD3, MPI, MPRIP, MPST, MPZL3, MRGPRF, MROH6, MRPL34, MRPL41, MRPL49, MRPS10, MTA3, MTERF2, MTMR1, MTMR12, MTURN, MTUS1, MUC15, MUC21, MUC22, MVB12A, MVK, MXD4, MXI1, MXRA8, MYBBP1A, MYO1C, MYO5B, MYO6, MYO9A, MYOM3, MZT2A, NAA20, NACC1, NAT8, NAXD, NBDY, NBR1, NCCRP1, NCK2, NCKAP1, NDFIP1, NDFIP2, NDRG2, NDUFB11, NEBL, NECTIN4, NELFB, NENF, NFIA, NHERF2, NHLRC4, NHSL1, NHSL3, NIBAN2, NINL, NIPAL3, NKD2, NMRAL1, NOL7, NOS3, NOX4, NPAS2, NPLOC4, NPR3, NPTXR, NR1D2, NR2F2, NR2F6, NSMF, NUDCD3, NUDT19, NYNRIN, OGDHL, OLFM4, OSBP2, OSBPL10, OSBPL1A, OSBPL3, OTUD7B, OVOL1, P3H2, PABPC1, PABPC3, PACSIN3, PADI1, PAFAH1B2, PAFAH2, PAH, PAIP1, PAK4, PALLD, PALM, PALM2AKAP2, PALS1, PAQR7, PARD3, PARD6B, PARP16, PBLD, PBX1, PCBP2, PCDH1, PCMTD2, PCYOX1, PDCD6, PDK2, PDLIM4, PDPK1, PDZD2, PDZK1IP1, PEBP1, PELI3, PERP, PEX10, PEX13, PEX19, PEX2, PEX6, PFN2, PHACTR4, PHF10, PHGDH, PHLDA3, PHYHD1, PIEZO1, PINK1, PIP5K1A, PIPOX, PITRM1, PITX1, PKN2, PKP1, PKP4, PLA2G12A, PLAG1, PLAT, PLCD1, PLCD3, PLEKHA1, PLEKHF1, PLEKHH3, PLG, PLPPR1, PLS3, PLXNB2, PNPLA3, POLDIP2, POLR2M, POMGNT2, PPARA, PPARD, PPDPF, PPFIBP1, PPIL2, PPL, PPM1A, PPP1R13B, PPP1R13L, PPP1R14B, PPP1R1A, PPP2CB, PPP2R1A, PPP2R5D, PPP2R5E, PPP4R1, PPT2, PRDX2, PRKCI, PRKCZ, PRODH2, PROM2, PROS1, PROSER2, PRR35, PRRC2B, PRSS22, PRSS27, PRXL2A, PRXL2B, PSCA, PSKH1, PSMG4, PTCH1, PTER, PTGER1, PTGES2, PTGR1, PTH1R, PTK6, PTPA, PTPN11, PTPN13, PTPN14, PTPN3, PTPRS, PWWP2B, PXDC1, PXMP2, QPRT, RAB11A, RAB11FIP1, RAB11FIP3, RAB11FIP5, RAB18, RAB1B, RAB27B, RAB2A, RAB36, RAB40B, RAB40C, RAB4A, RAB5B, RABGAP1, RABL2B, RABL6, RAD54L2, RAI14, RALBP1, RANBP10, RANBP9, RAP1GAP, RAP2A, RARB, RARG, RASAL1, RASAL2, RASSF8, RBFOX2, RBL2, RBM15B, RBMS2, RBP5, RBPMS, RCAN3, RCC1, RCOR2, REEP4, REPS1, RETREG3, REXO2, RIDA, RIOX2, RIPK4, RMND5A, RMND5B, RNF10, RNF11, RNF126, RNF141, RNF152, RNF169, RNF187, RNF212B, RNF223, RNF224, RNF26, RNF39, RNPEP, RNPEPL1, ROGDI, RORA, RORC, RPIA, RPL18, RPL3, RPLP0, RPS6KA2, RPTN, RRAS2, RTL8B, RUSC2, S100A1, SACK1A, SACK1H, SALL1, SAMD12, SAMD14, SASH1, SATL1, SBDS, SCAMP5, SCEL, SCNN1A, SCNN1B, SCNN1G, SCOC, SCP2, SCRIB, SCRN1, SCYL1, SDC1, SDC4, SDHA, SEC14L6, SEC31A, SECISBP2L, SELENON, SEMA3F, SEMA5A, SEMA6C, SENP8, SERPINA5, SERPINA6, SERPINB6, SETD3, SETD7, SFT2D2, SFXN2, SFXN4, SGTA, SH2D4A, SH3BGRL2, SH3BP4, SH3BP5L, SH3D19, SH3GL1, SH3PXD2A, SH3YL1, SHANK2, SHANK3, SHB, SHC2, SHLD2, SHMT1, SHROOM2, SIK2, SIM2, SLAIN2, SLC12A1, SLC13A3, SLC15A2, SLC16A12, SLC16A2, SLC20A2, SLC22A11, SLC22A12, SLC22A2, SLC22A23, SLC22A3, SLC22A6, SLC22A7, SLC25A10, SLC25A23, SLC25A39, SLC25A43, SLC2A4RG, SLC34A1, SLC34A3, SLC35C1, SLC35E2B, SLC47A1, SLC48A1, SLC4A11, SLC5A12, SLC5A2, SLC60A1, SLC7A8, SLK, SLMAP, SMAGP, SMARCA4, SMIM14, SMIM19, SMIM24, SMIM5, SMO, SMS, SMTNL2, SMUG1, SMURF2, SNTA1, SNX21, SNX24, SNX33, SORBS2, SORD, SORT1, SOSTDC1, SOX12, SOX4, SP6, SPAG16, SPATA46, SPCS1, SPECC1L, SPHK2, SPIN1, SPINT1, SPIRE1, SPNS2, SPSB3, SPTBN2, SPTSSA, SPX, SRGAP1, SRMS, SRSF9, SSBP3, SSNA1, STAU1, STEAP1, STK11, STK24, STK35, STK39, STN1, STON2, STRADB, STUB1, STXBP1, SUCLG1, SUN1, SYNGR1, SYPL2, TAB3, TACC2, TACSTD2, TADA2B, TAF1B, TAF8, TAS1R3, TBC1D13, TBX3, TCEA1, TCEA3, TCP11L2, TCTN2, TEAD1, TEAD3, TEF, TENT5B, TEX264, TFAP2B, TGFA, THEM6, THOC6, THOP1, THRA, THY1, TIMM13, TJP2, TLE5, TM7SF2, TM7SF3, TMBIM1, TMC1, TMED3, TMEM106B, TMEM134, TMEM150C, TMEM174, TMEM184A, TMEM200B, TMEM203, TMEM213, TMEM219, TMEM232, TMEM248, TMEM250, TMEM254, TMEM80, TMEM8B, TMPRSS4, TMTC3, TNFAIP1, TNRC6A, TNXB, TOB1, TOM1L2, TOR1AIP2, TPD52L1, TPGS2, TPPP, TPRG1L, TRAF4, TRAF7, TRIM16, TRIM2, TRIM29, TRIM62, TRIM8, TRIP10, TRIP6, TRNP1, TSC22D2, TSPAN5, TSPAN9, TSPYL1, TSPYL4, TSR3, TTC22, TTC36, TTC9, TTLL12, TTYH1, TUB, TUBG2, TUFT1, TULP3, TULP4, TWF1, TYRO3, UACA, UBE2E3, UBE2G1, UBE4B, UBXN10, UBXN6, UCK1, UGT2B7, ULK1, ULK3, UMOD, UNC119B, UNC13B, UPK1A, UPK3B, UQCRQ, USP2, USP22, USP44, USP46, USP53, USP54, USP6NL, VAPB, VASN, VAT1, VCF2, VCL, VGLL4, VPS37A, VPS37D, VPS4A, VPS51, VPS72, VSNL1, VTI1B, VWA1, WASF2, WASL, WDR13, WDR59, WDR72, WDTC1, WEE1, WFS1, WHAMM, WIPI2, WNK1, WNT2B, WT1, WWC1, WWC2, WWP1, WWTR1, XPNPEP3, XRRA1, XTBD1, YAP1, YBX3, YES1, YOD1, YPEL2, YWHAQ, YY1, ZACN, ZBTB4, ZBTB44, ZBTB7A, ZDHHC9, ZFAND1, ZFP91, ZFYVE1, ZFYVE21, ZFYVE9, ZHX1, ZHX3, ZMAT3, ZMYND11, ZNF135, ZNF148, ZNF185, ZNF219, ZNF260, ZNF33B, ZNF358, ZNF395, ZNF398, ZNF431, ZNF503, ZNF517, ZNF561, ZNF562, ZNF664, ZNF790, ZNF823, ZNRF1, ZSWIM4, ZYG11B
Column: jciinsight-11-201060-s339.xlsx-ST-03-Unnamed_1

Genes (766): AARS1, AARS2, ABCC10, ABCC3, ABCC5, ABHD18, ACAD10, ACOD1, ACOXL, ACP2, ACTL10, ACVRL1, ACYP1, ADA2, ADAM15, ADAMDEC1, ADAP2, ADCK2, ADCK5, ADCY3, ADPRH, AFG2A, AHI1, ALMS1, ANAPC1, ANAPC4, ANGEL1, ANKRD18A, ANKRD22, ANKRD26, ANLN, AP1G2, APOC1, APOL3, APOL4, ARHGAP11B, ARHGAP33, ARHGEF39, ARL10, ARL6IP6, ASF1B, ASNS, ASPHD2, ATAD3A, ATAD3B, ATAD5, ATF5, ATP10A, ATP13A1, ATP9B, AURKB, B3GAT3, BATF2, BAZ1B, BCS1L, BDP1, BLM, BLTP3A, BOP1, BRCA1, BRCA2, BRD9, BRIP1, BRME1, BUB1, BUB1B, C1QA, C1QB, C1QC, C1R, C1S, C20orf96, C21orf58, C2CD4A, C5orf34, C9orf40, CABIN1, CAD, CALHM6, CCDC134, CCDC14, CCDC171, CCDC191, CCDC88A, CCHCR1, CCL2, CCL7, CCL8, CCNA2, CCNE2, CCNF, CCNJ, CCNO, CCR5, CCSER1, CD163, CD209, CD300C, CD300E, CD33, CD36, CD38, CD40, CD47, CD72, CD80, CD84, CD86, CDC25A, CDC25B, CDC45, CDC6, CDC7, CDCA2, CDCA5, CDCA7, CDK2, CDK2AP2, CDT1, CEMIP, CENPH, CENPI, CENPT, CEP128, CEP152, CEP164, CEP250, CEP295, CEP55, CEP89, CGAS, CHAF1A, CHEK1, CHEK2, CHI3L1, CHRNA7, CHTF18, CIITA, CIP2A, CKAP5, CLEC10A, CLEC16A, CLSPN, CMKLR1, CMPK2, CMTR1, CNOT10, CNTRL, CNTROB, COG4, COL22A1, COL27A1, COL7A1, COL8A2, COLGALT1, CPAMD8, CPAP, CPNE8, CPSF1, CPVL, CREBZF, CRELD2, CROCC, CSKMT, CTLA4, CTPS1, CTSL, CTSZ, CUL9, CX3CL1, CXCL10, CXCL11, CXCL13, CXCL9, CYP27A1, DBF4B, DBR1, DCLK2, DCSTAMP, DDRGK1, DDX11, DDX51, DDX55, DDX56, DEPDC5, DGCR8, DHPS, DHX37, DHX58, DIAPH3, DIS3L2, DLL1, DNA2, DNAAF2, DNAJC14, DNMT1, DNMT3B, DOCK7, DPH7, DPY19L1, DSCC1, DSN1, DTL, DTYMK, DUSP12, DZIP1L, E2F1, E2F7, E2F8, E4F1, ECPAS, ECT2, EDC4, EDEM2, EDNRB, EEF2K, EMC1, EME1, EMILIN1, EML6, ENC1, ENG, ENO2, ENTPD6, EP400, EPHB2, EPSTI1, ESCO2, ETV7, EXO1, EXO5, EXOC3L1, EXOC4, EXOSC6, EXOSC9, FABP5, FADS1, FAF1, FAM111B, FAM20A, FANCD2, FANCG, FANCI, FARS2, FASTKD4, FAT3, FBXL6, FBXO5, FBXW8, FEN1, FGD2, FIGNL1, FIRRM, FMNL2, FOXI1, FOXM1, FPGS, FPR3, FSD1L, FUT4, FZD2, GALNT6, GART, GAS2L3, GAS6, GASK1B, GBP4, GEN1, GIMAP6, GIMAP8, GINS1, GINS4, GMNN, GNB4, GPNMB, GPR34, GPRIN1, GTSE1, H1-1, H1-5, H2AC11, H2AC13, H2AX, H3C13, HASPIN, HAUS5, HAUS8, HAVCR2, HDAC6, HEATR6, HELLS, HERC2, HEXB, HEXD, HGH1, HHAT, HIRIP3, HIVEP3, HJURP, HLA-DMB, HMBS, HMGXB3, HNRNPAB, HOXD1, HROB, HS3ST2, HSD11B1, HSD3B7, HSP90B1, HTRA4, HVCN1, ID3, IDO1, IDUA, IFI35, IFI44L, IGFLR1, IKBKE, IL10, IL15RA, IL4I1, IL7, ILF3, INCENP, ING5, INO80, INO80E, INTS3, INTS7, IPO9, IQCC, IQGAP3, IRF3, IRF8, JAKMIP2, KAT2A, KCNN4, KCTD13, KIF11, KIF15, KIF18B, KIF22, KIF4A, KIFC1, KIFC2, KLHDC7B, KNTC1, KPNA2, L3MBTL2, LACC1, LAG3, LAIR1, LAMA3, LAP3, LARS2, LGALS3BP, LHFPL2, LIG1, LILRB1, LILRB4, LILRB5, LIPA, LIPG, LMF2, LMNB2, LOXL3, LRCH1, LRFN4, LRP1, LRRC14, LRRC45, LSG1, LZTR1, MAMDC4, MAN1B1, MAN2C1, MARCO, MARS2, MARVELD1, MCM10, MCM2, MCM3, MCM3AP, MCM4, MCM6, MCM7, MCM8, MCUB, MDC1, MDN1, ME3, MELK, MFHAS1, MGME1, MIIP, MIOS, MKI67, MLH1, MMS22L, MND1, MNS1, MOCOS, MORN1, MOV10, MPHOSPH9, MRAS, MRC1, MRTO4, MS4A14, MS4A4A, MS4A6A, MS4A7, MSANTD2, MSC, MSH2, MSR1, MST1R, MTCL1, MTDH, MTG1, MTHFD1L, MTHFD2, MTMR9, MUS81, MUTYH, MYBL2, MYC, MYO3B, NAA15, NASP, NBPF11, NCAPD2, NCAPD3, NCAPG, NCAPG2, NCAPH, NCAPH2, NCBP1, NEDD1, NEK2, NETO2, NFATC2IP, NGFR, NOD1, NOL6, NOL8, NOM1, NOP56, NPHP4, NPPC, NR1H3, NRBP2, NRP2, NRROS, NSD2, NT5DC2, NUDCD1, NUP155, NUP160, NUP205, NUP210, NUP62, NUP85, NUP88, NUP93, NUSAP1, NVL, ODAD3, ODF2, OGFOD3, OLFML2B, ORC1, ORC6, OSR1, P2RX7, P4HTM, PABPC1L, PAN2, PANX1, PARP12, PARP2, PASK, PAXBP1, PCLAF, PCNT, PCNX2, PCSK4, PDCD11, PDCD1LG2, PDIA3, PFAS, PGP, PHF19, PI4K2B, PIDD1, PKMYT1, PKN3, PLA2G15, PLA2G7, PLBD2, PLCB4, PLCH1, PLD3, PLEKHA4, PLEKHG4, PLK4, PLOD3, PLXNA1, PLXNA3, PLXND1, PML, PMM2, PMP22, PNKP, POC1A, POLA1, POLD1, POLE, POLG, POLQ, POLR1E, POP1, PPIH, PPRC1, PRC1, PRDM15, PRMT3, PRPF3, PRPF31, PRR11, PRXL2C, PSMB10, PSMB8, PSME2, PSPC1, PTPRM, PUM3, PUS1, PVR, PYCR2, QTRT1, RAB39A, RAD51, RAD54L, RADX, RANGAP1, RBCK1, RBL1, RBM15, RBM19, RBM26, RBM6, RECQL, RECQL4, REXO4, RFC2, RFC3, RGL1, RGL3, RHOT2, RHPN1, RIBC2, RIC8B, RIF1, RIMKLB, RMDN3, RMI2, RNF168, RNF213, RNF31, RPL39L, RPS6KC1, RPTOR, RRM2, RRP1, RRP9, RTL5, RTTN, RUFY4, S1PR2, SAC3D1, SCAPER, SCFD2, SCIMP, SCN3A, SDC3, SDK1, SDS, SENP3, SETD1A, SHFL, SIGLEC1, SIGLEC7, SIRAL2, SKP2, SLAMF8, SLC12A4, SLC12A7, SLC16A8, SLC1A3, SLC1A4, SLC22A16, SLC25A19, SLC25A22, SLC26A1, SLC27A3, SLC29A1, SLC2A6, SLC38A10, SLC41A2, SLC4A2, SLC4A7, SLC52A2, SLC5A6, SLC60A2, SLC68A1, SLCO2B1, SLF2, SLFN11, SLX4, SMC1A, SMC2, SMC6, SMG9, SMTNL1, SMYD4, SNAI1, SNRNP200, SNRNP25, SNTB1, SOAT1, SPAG5, SPATA33, SPICE1, SRM, SRRT, STAB1, STAC2, STAT1, STK11IP, STK36, STOML1, SUGP2, SUSD1, SYT8, SZT2, TACC3, TAF15, TAF1A, TAF1C, TAF3, TAF4B, TAPBPL, TASOR2, TBL2, TCERG1, TCF19, TCIM, TCOF1, TDP1, TDRD6, TEDC1, TEDC2, TELO2, TENT4A, TFPI2, TGFBI, THADA, THOC1, TICRR, TIMELESS, TIMM23B, TK1, TM4SF19, TMEM150B, TMEM175, TMEM201, TMEM268, TMEM38B, TMEM63A, TNC, TNIP3, TOMM40, TONSL, TOP6BL, TOPBP1, TOR3A, TPX2, TRAPPC9, TREM2, TRIM27, TRIM37, TRIO, TRIP13, TRMT1, TRMT44, TRMT6, TROAP, TRRAP, TSNAXIP1, TSPAN4, TTC27, TTF2, TTI1, TTK, TTL, TTLL11, TTYH3, TUBA1B, TUBB3, TUBE1, TUBGCP3, TUBGCP6, TXLNA, TYMS, U2AF2, UAP1L1, UGGT1, UGGT2, UHRF2, ULK2, URB2, USP18, UTP14A, UTP18, UTP6, VAC14, VAMP5, VSIG4, WARS1, WDR4, WDR62, WDR7, WDR70, WDR76, WDR90, WRAP53, XPNPEP1, XRCC2, XRCC3, XXYLT1, YIF1B, ZC3H12D, ZC3H8, ZFP28, ZFYVE26, ZGRF1, ZNF141, ZNF142, ZNF236, ZNF296, ZNF324B, ZNF335, ZNF34, ZNF367, ZNF414, ZNF484, ZNF496, ZNF514, ZNF732, ZNF75A, ZNF785, ZNF852, ZSWIM9, ZW10, ZWINT
Column: jciinsight-11-201060-s339.xlsx-ST-04-Unnamed_1

Genes (712): A2ML1, ABAT, ABCD3, ABHD17B, ABHD17C, ABHD5, ABI1, ABLIM1, ABTB2, ACAA1, ACAD8, ACADM, ACOX1, ACTG1, ADGRF1, ADIPOR1, ADIPOR2, ADNP, AFDN, AFF4, AFTPH, AGFG2, AIF1L, ALDH1A3, ALDH3A2, ALDOA, AMN, ANKRD13A, ANKRD36C, ANXA1, ANXA11, AP1G1, APPBP2, ARF4, ARG2, ARHGAP32, ARHGAP5, ARHGEF12, ARK2N, ARLN, ARPC1A, ARRDC3, ASCC2, ASS1, ATG13, ATG14, ATG9B, ATMIN, ATOSA, ATP10B, ATP1B1, ATP6V1D, ATP6V1G1, B3GALT5, B3GNT3, B4GALT1, B4GALT5, BAIAP2, BCAS1, BCL10, BCOR, BEX4, BHLHE40, BLCAP, BMAL2, BMPR2, BNIP3, BRK1, BROX, BSDC1, BTBD10, BZW1, C1orf116, C6orf132, CACUL1, CALCOCO1, CAPN1, CAPN2, CAPN5, CAPNS1, CARHSP1, CAST, CBX4, CCDC186, CCDC28A, CCDC6, CCDC69, CCDC85C, CCNC, CCNDBP1, CCNG2, CCNI, CD46, CD59, CDC42, CDKL5, CDKN1C, CDKN2A, CDKN2B, CDS1, CDYL, CEACAM1, CEACAM5, CEACAM6, CEACAM7, CGNL1, CHMP1B, CHMP2B, CHP1, CILK1, CITED2, CLCN3, CLDN12, CLDN7, CLINT1, CLIP1, CLPX, CLTB, CMAS, CMPK1, CNFN, CNNM2, CNOT8, COG5, COPB2, COX8A, COXFA4L3, CPEB2, CPEB4, CPNE3, CRB3, CRCT1, CRISP3, CRNN, CRY2, CRYBG2, CRYM, CSDE1, CSNK1E, CSTA, CTDSP2, CTNNA1, CTNND1, CTTNBP2NL, CUL3, CUL4B, CUX1, CXADR, CXCL17, DBP, DCUN1D1, DDX6, DEAF1, DEDD2, DEFB4A, DENND2C, DERA, DHRS3, DHX32, DIAPH1, DLEC1, DNAJB1, DNAJB6, DNAJC5, DSP, DSTN, DTX2, DUOX2, DUOXA1, DUOXA2, DUSP16, DUSP4, DUSP5, ECM1, EEIG1, EHF, EIF3H, EIF4B, EIF4EBP2, EIF4G2, EIF4H, ELF3, EMP1, EMP2, EPHA2, EPS8L1, ERBB3, ERO1A, ERRFI1, ERV3-1, ESRRA, ESYT2, ETFRF1, EXPH5, F11R, F3, FAM107B, FAM168B, FAM222B, FAM3D, FBXO28, FBXO3, FBXO32, FBXO34, FBXW11, FCHO2, FNBP1L, FOXC1, FOXO3, FOXO4, FRK, FRMD8, FSTL1, FUT2, FUT3, FUT6, GABARAPL2, GABRP, GAK, GALNT1, GALNT5, GAN, GAPVD1, GATC, GATM, GCC2, GCNT3, GID8, GIPC1, GLTP, GNA15, GNE, GNG12, GOLPH3, GOLPH3L, GPBP1L1, GPR153, GPRC5A, GPX3, GRAMD1C, GRB7, GRHL1, GRPEL2, GSE1, GSKIP, GTF2A2, GUCD1, H2AJ, HBP1, HDAC5, HEBP2, HECA, HECTD1, HIGD1A, HILPDA, HIPK1, HIVEP2, HMOX1, HOMEZ, HOOK3, HOPX, HPGD, HSBP1L1, HSPB1, HSPB8, IDI1, IKZF2, IL18, IL1RN, ILRUN, INO80C, IST1, ITCH, ITPKC, ITPRIP, IVL, JMY, JRK, JUP, KAT2B, KATNBL1, KAZN, KCNK6, KCTD11, KCTD3, KCTD9, KDM4B, KDM5B, KIAA0232, KLF3, KLHDC10, KLHDC2, KLHL24, KLK10, KLK8, KRAS, KRT13, KRT15, KRT16, KRT17, KRT19, KRT23, KRT4, KRT6A, KRT78, KRT80, LCN2, LDAF1, LGALS3, LMBRD1, LMO7, LMTK2, LNX1, LPCAT4, LRATD2, LRP10, LRRC8A, LYNX1, LYPD2, LYPLA1, MAB21L4, MACC1, MACO1, MAFF, MAL, MAP1LC3B, MAP2K3, MAP3K9, MAPK3, MAPK6, MAPK8, MBNL2, MBOAT2, MCF2L2, MCU, MCUR1, MED21, MEF2D, MIDN, MIEN1, MKNK2, MMADHC, MMP24, MOB2, MPI, MPZL3, MRNIP, MROH6, MRPL36, MRPL49, MRPS10, MTM1, MTUS1, MUC20, MUC21, MUC22, MUC4, MXD1, MXI1, MYBBP1A, MYO5B, NACA2, NANS, NAPRT, NBR1, NCCRP1, NCK2, NCKAP1, NDFIP1, NDFIP2, NDRG2, NDUFB11, NDUFB4, NEBL, NECTIN4, NET1, NHERF1, NHERF2, NIBAN2, NINL, NIPAL2, NIPAL3, NME7, NPEPPS, NPLOC4, NR1D1, NR1D2, NSF, NSUN7, NT5C2, OLFM4, OSBPL2, OSBPL9, OSER1, OVOL1, PABPC1, PADI1, PAFAH2, PALLD, PALS1, PARD6B, PCBP1, PCBP2, PCDH1, PCMTD1, PDCD6, PDLIM5, PDP1, PDPK1, PDZD2, PDZK1IP1, PEBP1, PELI1, PER1, PER2, PERP, PEX13, PEX19, PFKFB2, PGCKA1, PHACTR2, PHACTR4, PHLDA1, PIGA, PIK3IP1, PIM1, PINK1, PIP5K1A, PITX1, PLEKHM1, PLIN3, PLS1, PLS3, PNRC2, POLB, POLR1D, POLR2M, PPARD, PPDPF, PPL, PPM1A, PPP1CB, PPP1R2, PPP1R3C, PPP2CA, PPP2CB, PPP2R2A, PPP4C, PPP4R1, PPP6C, PRDM1, PRDX5, PRKCH, PRKCZ, PROM2, PRSS22, PRSS27, PRSS8, PSCA, PSMC6, PTGR1, PTK6, PTPN3, PTPRH, PTTG1IP, PWWP2B, PXDC1, QSOX1, RAB11A, RAB11FIP1, RAB11FIP5, RAB14, RAB18, RAB1B, RAB21, RAB2A, RAB5B, RAB7A, RAB9A, RALGDS, RALGPS2, RANBP9, RASAL2, RB1CC1, RBL2, RBM47, RBMS2, RDH10, RDH13, RER1, RHCG, RHOT1, RIOK3, RIPK4, RMND5A, RNASE7, RND3, RNF10, RNF103, RNF11, RNF141, RNF145, RNF169, RNF170, RNF223, RNF38, RNF39, RORA, RPL18, RREB1, S100A8, S100A9, S100P, SACK1A, SAMD4B, SAMD9, SAR1B, SASH1, SBDS, SCEL, SCNN1A, SCNN1B, SCP2, SCYL2, SDC1, SDCBP2, SDHA, SDHD, SEC31A, SECISBP2L, SENP2, SERINC2, SERTAD2, SERTAD3, SESN2, SGTA, SH2D1B, SH3BGRL2, SH3D19, SH3GL1, SH3PXD2A, SH3YL1, SLC12A6, SLC15A2, SLC22A23, SLC25A23, SLC35A3, SLC45A4, SLC49A4, SLC66A2, SLC6A14, SLC6A8, SLCO4A1, SLK, SLU7, SMAGP, SMG7, SMIM14, SMIM5, SNRK, SNX18, SNX33, SNX9, SORD, SORT1, SOX4, SPAG1, SPCS1, SPECC1L, SPINK5, SPINT1, SPNS2, SPRR1B, SPRR2A, SPRR3, SPSB3, SPTLC1, SQSTM1, SRD5A3, SREK1IP1, SRGAP1, SRP9, SRSF9, SSBP3, ST3GAL4, STAP2, STAU1, STAU2, STEAP4, STK24, STK38, STK39, STN1, STRN, STS, STX5, SUMO1, SUMO2, SUSD6, SUZ12, SYAP1, TAB2, TAB3, TALDO1, TAX1BP1, TBC1D15, TBCEL, TCP11L2, TEAD1, TEF, TGFA, THRA, TICAM1, TIPARP, TJP1, TJP2, TJP3, TLE5, TMBIM1, TMC5, TMED3, TMEM127, TMEM45B, TMEM59, TMEM80, TMF1, TMOD3, TMPRSS11A, TMPRSS11B, TMPRSS11D, TMPRSS11E, TMPRSS2, TMPRSS4, TNIP1, TOB1, TOM1, TOP1, TOR1AIP2, TP53INP1, TP53INP2, TPM4, TPRG1L, TPT1, TRAF3IP2, TRAF4, TRIM11, TRIM2, TRIM29, TRIM8, TRIP10, TSC22D2, TSC22D4, TSG101, TSPYL1, TST, TTC22, TTC9, TUBB6, TUFT1, TWF1, TXNRD1, UBAP1, UBC, UBE2G1, UBE2H, UBE2K, UBE2R2, UBL3, UFSP2, UGP2, ULK3, USP46, USP53, USP54, USP6NL, VASN, VDAC2, VPS26A, VPS37B, VPS4B, VSIG2, VTA1, WASF2, WASL, WDR13, WDR26, WDR45B, WIPI2, XDH, YES1, YIPF4, YIPF6, YOD1, YPEL2, YPEL3, YPEL5, YWHAZ, ZBTB44, ZC3H11A, ZDHHC13, ZFAND3, ZFAND5, ZFAND6, ZFYVE1, ZNF117, ZNF185, ZNF426, ZNF555, ZNF562, ZNRF1, ZRANB1, ZSWIM4
Column: jciinsight-11-201060-s339.xlsx-ST-05-Unnamed_1

Paper: PMC13313547 (part 1 of 2)
